Paper: PMC12378236 (part 14 of 16)
Source: Rummagene, which extracts columns of genes from supplementary tables. Genes are given as human symbols even where the study used another organism, and not in the table's order.

Column: 41467_2025_62523_MOESM11_ESM.xlsx-Fig_8c-f_Sup_Fig_11c-g-Unnamed_42
Genes (1109): A1BG, ABHD17A, ABHD3, ABI3, ABLIM1, ABRACL, ABTB1, ACAA2, ACAP1, ACAT2, ACOT7, ACSL5, ACTB, ACTR2, ACTR3, ADA, ADA2, ADAM8, ADGRE5, ADORA2A, ADSL, AGAP2, AIF1, AIP, AKAP5, AKNA, AKR1B1, ALOX5AP, ALYREF, ANAPC16, ANKRD44, ANP32B, ANP32E, ANTKMT, ANXA11, ANXA2R, AOAH, APBB1IP, APOBEC3C, APOBEC3G, APOBEC3H, APOBR, APOL6, APRT, ARAP2, AREG, ARF6, ARHGAP11A, ARHGAP15, ARHGAP25, ARHGAP30, ARHGAP4, ARHGAP45, ARHGAP9, ARHGDIA, ARHGDIB, ARHGEF1, ARHGEF6, ARID5A, ARL4C, ARL6IP5, ARMH1, ARPC1B, ARPC2, ARPC3, ARPC4, ARPC5, ARPC5L, ARRB2, ASB2, ASF1B, ATAD2, ATAD5, ATM, ATP2A3, ATP5MG, ATP6V0A2, ATP8B4, AURKA, AURKB, B2M, B3GNT2, BACC1, BAK1, BATF, BAX, BAZ1A, BCAS4, BCL11B, BCL2, BCL2A1, BDH1, BHLHE40, BIN1, BIN2, BIRC3, BIRC5, BLM, BRCA1, BRCA2, BRIP1, BRPF1, BST2, BTN3A2, BUB1, BUB3, C12orf75, C16orf54, C1orf162, C21orf58, C9orf40, C9orf78, CALHM2, CALM3, CAMK4, CAP1, CAPG, CAPN12, CAPZA1, CAPZB, CARD11, CARD16, CARD8, CARHSP1, CARMIL2, CASP1, CASP4, CASP8, CBFB, CBR3, CCDC57, CCDC69, CCDC85B, CCDC88B, CCL5, CCNA2, CCND3, CCNDBP1, CCNE2, CCNF, CCR7, CD2, CD244, CD247, CD27, CD300A, CD37, CD38, CD3D, CD3E, CD3G, CD44, CD48, CD5, CD52, CD53, CD55, CD58, CD6, CD69, CD7, CD79A, CD82, CD84, CD8A, CD8B, CD96, CD99, CDC20, CDC25B, CDC37, CDC42SE1, CDC42SE2, CDC45, CDC6, CDCA2, CDCA3, CDCA4, CDCA5, CDCA7, CDCA8, CDIP1, CDK1, CDK2, CDK2AP2, CDK6, CDKN2A, CDKN2C, CDKN2D, CDKN3, CDT1, CENPA, CENPE, CENPF, CENPK, CENPM, CENPN, CENPW, CEP55, CFL1, CGAS, CHAF1A, CHCHD2, CHI3L2, CHST11, CHST2, CIB1, CIDEB, CISD3, CISH, CKAP2L, CKLF, CKS2, CLDND1, CLEC2B, CLEC2D, CLECL1, CLIC1, CLIC3, CLSPN, CMTM3, CNN2, CNOT6L, CNPY3, CNTRL, COMMD7, COMMD8, COMT, COMTD1, CORO1A, COTL1, COX8A, CRIP1, CRLF3, CRTAM, CRYBG1, CSK, CST7, CTSC, CTSD, CTSS, CTSW, CUTC, CXCR3, CXCR4, CYB561D2, CYBA, CYFIP2, CYLD, CYRIB, CYTH4, CYTIP, DAXX, DAZAP2, DBF4, DBI, DBNL, DCK, DCLRE1C, DCTPP1, DCXR, DDB2, DDIT4, DDX21, DDX39A, DDX3Y, DDX60L, DEF6, DEK, DENND1B, DENND1C, DENND2D, DENND6B, DEPDC1B, DERL3, DGKA, DGKH, DHFR, DHRS4L2, DIAPH1, DIAPH3, DLGAP5, DNA2, DNAJC9, DNMT1, DNPH1, DOCK10, DOCK2, DOCK8, DOK2, DPF3, DPP4, DPP7, DRAP1, DSCC1, DTL, DUS3L, DUSP2, DUT, E2F1, E2F2, E2F4, E2F8, ECH1, EDEM1, EEF1B2, EEF1D, EEIG1, EEIG2, EFHD2, EHBP1L1, EIF1AY, EIF4A1, EIF4E3, EIF5A, ELF1, ELF4, ELMO1, ELP5, EMB, EMP3, ENO1, EPSTI1, ERAP1, ERAP2, ERO1A, ESCO2, ESYT1, ETHE1, ETS1, EVI2A, EVI2B, EVL, FAM107B, FAM110A, FAM111A, FAM111B, FAM50B, FANCI, FAU, FBXO5, FCER1G, FCMR, FDPS, FEN1, FERMT3, FES, FGD3, FGFR1OP2, FGR, FHOD1, FIGNL1, FLI1, FLT3LG, FMNL1, FNBP1, FOXN2, FXYD2, FXYD5, FYB1, FYN, GALNT6, GAPDH, GATA3, GCH1, GFI1, GHITM, GIMAP1, GIMAP2, GIMAP4, GIMAP5, GIMAP6, GIMAP7, GIT2, GLIPR1, GLIPR2, GMFG, GMIP, GNAI2, GNG2, GNGT2, GPI, GPR171, GPR174, GPR65, GPR82, GPRIN3, GPSM3, GRAP2, GRK2, GRK6, GSTM1, GSTO1, GTF3A, GTSE1, GUK1, GYPC, GZMA, GZMB, GZMM, H1-2, H1-3, H1-4, H1-5, H2AC11, H2AC12, H2AC13, H2AC15, H2AC16, H2AC20, H2AC21, H2AC4, H2AC8, H2AX, H2AZ2, H2BC11, H2BC13, H2BC14, H2BC15, H2BC17, H2BC18, H2BC9, H3C10, H3C11, H3C12, H3C2, H3C3, H3C4, H3C7, H3C8, H4C1, H4C3, H4C4, H4C6, HACD4, HAGHL, HAUS2, HAUS4, HAUS8, HAVCR2, HCLS1, HCST, HDAC1, HEG1, HELLS, HENMT1, HINT2, HIRIP3, HJURP, HLA-A, HLA-B, HLA-C, HLA-E, HLA-F, HMGA1, HMGB2, HMMR, HMOX2, HNRNPA2B1, HNRNPAB, HNRNPF, HPCAL1, HPRT1, HPS1, HSD17B11, HSH2D, HSP90AA1, HSPA1A, HSPA8, HTATIP2, HVCN1, IAH1, ICAM2, ICAM3, ID2, ID3, IDH2, IER5, IFI16, IFI27L2, IFI35, IFITM1, IFITM10, IFITM2, IFNAR2, IGFLR1, IKBKE, IKZF1, IKZF2, IKZF3, IL10RB, IL12RB1, IL16, IL17RA, IL18R1, IL21R, IL27RA, IL2RB, IL2RG, IL32, IL4R, IL7R, IMP3, IMPA2, IMPDH1, INPP4B, INPP5B, INPP5D, IPCEF1, IQGAP1, IRAG2, IRAK4, IRF1, IRF2, IRF8, IRF9, ISG15, ISG20, ITGA4, ITGAE, ITGAL, ITGAX, ITGB1BP1, ITGB2, ITGB7, ITK, ITM2A, ITPKB, JADE1, JAK1, JAK3, JPT1, JTB, JUND, KCNAB2, KIF11, KIF14, KIF15, KIF20B, KIF21B, KIF22, KIF23, KIF2C, KIF4A, KIFC1, KIT, KLF13, KLF6, KLHDC4, KLHL6, KLRB1, KLRC2, KLRD1, KLRK1, KNL1, KPNA2, KRI1, LAGE3, LAIR1, LAPTM5, LASP1, LAT, LAT2, LAYN, LBH, LCK, LCP1, LCP2, LDHA, LDHB, LDLRAD4, LEF1, LEPROTL1, LGALS9, LIMD2, LIME1, LIMS2, LMNB1, LNPEP, LPXN, LRR1, LRRFIP1, LSM2, LSM4, LSM5, LSP1, LST1, LTA, LTB, LYN, LYSMD2, M6PR, MAD2L1, MAL, MAP2K3, MAP3K8, MAP4K1, MAPKAPK3, MAPRE2, MATK, MBNL1, MBP, MCM10, MCM2, MCM3, MCM5, MCM6, MCM7, MCUB, MDFIC, MED30, MELK, MFNG, MGLL, MIF4GD, MKI67, MLLT3, MOB1A, MPG, MPHOSPH9, MSN, MT2A, MTFP1, MTHFD2, MX1, MXD3, MYBL1, MYBL2, MYC, MYH9, MYL12A, MYO1F, MYO1G, MYO9B, MZB1, MZT1, MZT2A, MZT2B, NAP1L4, NCAPD2, NCAPD3, NCAPG, NCAPH, NCF1, NCF4, NCKAP1L, NCOA4, NCOR2, NCR3, NDC80, NDFIP2, NEDD9, NEIL3, NFATC2, NFATC2IP, NFATC3, NHERF1, NIBAN1, NKG7, NLRC3, NLRC5, NMI, NPAT, NRM, NSUN5, NT5C, NUCB2, NUDT1, NUDT21, NUF2, NUP210, NUSAP1, OAS2, OAS3, OAZ1, OGT, OIP5, ORAI1, OSM, OSTF1, OTULINL, OXNAD1, P2RY10, P2RY11, PA2G4, PABPC1, PARP1, PARP10, PARP14, PARP8, PARVB, PARVG, PAXX, PCBP1, PCED1B, PCLAF, PCNA, PDE3B, PDE4A, PDE4B, PDE7A, PDLIM2, PECAM1, PFKP, PFN1, PGK1, PGM2, PGPEP1, PHF19, PHYKPL, PIF1, PIK3CD, PIK3CG, PIM1, PIP4K2A, PITPNC1, PKM, PKMYT1, PKN1, PLAAT3, PLAAT4, PLAC8, PLCG2, PLCL2, PLEKHA2, PLEKHF1, PLEKHO1, PLK1, PNP, PNPO, POLA2, POLD4, POLQ, POLR3K, PPA1, PPAN, PPIA, PPM1G, PPM1K, PPM1M, PPP1CA, PPP1R16B, PPP1R18, PPP2R5A, PPP6R1, PRELID1, PREX1, PRF1, PRIM1, PRIM2, PRKACB, PRKCB, PRKCH, PRKCQ, PRMT2, PRR13, PSD4, PSMA5, PSMB10, PSMB3, PSMB8, PSMB9, PSMD5, PSME1, PSME2, PSTPIP1, PTGDR, PTGER2, PTGER4, PTGIS, PTK2B, PTMA, PTP4A2, PTPN22, PTPN6, PTPN7, PTPRC, PTPRCAP, PXMP4, PYCARD, PYCR2, PYHIN1, RAB1B, RAB27A, RAB29, RAB33A, RAB37, RAB8A, RAB8B, RAC2, RACGAP1, RAD51, RAD51C, RALY, RAN, RANBP1, RAP1A, RAP1GDS1, RASA2, RASA4, RASAL3, RASGRP1, RASGRP2, RASSF1, RASSF5, RBL1, RBM38, RBMS1, RCAN3, RCSD1, REC8, RECQL, REL, RESF1, RETREG1, RFLNB, RGCC, RGL4, RGS1, RGS10, RGS14, RGS16, RGS19, RGS3, RHOA, RHOF, RHOG, RHOH, RILPL2, RIN3, RINL, RMI2, RNASEH2B, RNASEH2C, RNF125, RNF166, RNF213, RNPEPL1, ROCK1, RPA1, RPA2, RPA3, RPIA, RPL18A, RPL19, RPL21, RPL22L1, RPL23A, RPL28, RPL37, RPL39L, RPLP1, RPLP2, RPS12, RPS16, RPS19, RPS21, RPS23, RPS25, RPS27, RPS27A, RPS28, RPS29, RPS4Y1, RPS6, RPS6KA1, RPS6KA3, RPSA, RRM1, RRM2, RRP7A, RTP4, RUNX3, S100A4, S100A6, S1PR4, SAMD3, SAMD9, SAMD9L, SAMHD1, SAMSN1, SASH3, SCML4, SDF2L1, SEL1L3, SELENOH, SELPLG, SEMA4D, SEPTIN1, SEPTIN6, SEPTIN7, SEPTIN9, SERF2, SERPINB1, SERPINB9, SET, SGO2, SH2D2A, SH2D3C, SH3BGRL3, SH3BP1, SH3BP2, SHCBP1, SHMT2, SIDT1, SIGIRR, SIPA1, SIRAL2, SIRPG, SIRT7, SIT1, SIVA1, SKA3, SKAP1, SKAP2, SLA, SLA2, SLAMF1, SLBP, SLC16A3, SLC16A7, SLC1A4, SLC25A15, SLC25A19, SLC25A20, SLC25A45, SLC25A5, SLC27A2, SLC29A1, SLC2A3, SLC2A6, SLC38A5, SLC39A4, SLC39A8, SLC43A3, SLC66A3, SLC7A1, SLC7A5, SLC7A6, SLCO4A1, SLFN5, SMAP2, SMC2, SMC4, SMCHD1, SMURF2, SNRNP25, SNRPB, SNRPD1, SNRPG, SNTB1, SNX10, SNX20, SOCS1, SP100, SP110, SP140, SP140L, SPATA13, SPC25, SPECC1, SPN, SPNS3, SPTLC2, SQOR, SRGN, SRSF10, SRSF2, SRSF3, SRSF7, SSBP4, SSH2, ST6GAL1, ST8SIA4, STAG3, STAT4, STIL, STK10, STK17A, STK17B, STK4, STN1, STOM, SUN2, SUPT16H, SUSD3, SUZ12, SYNE1, SYNRG, TACC1, TACC3, TAF10, TAGAP, TAGLN2, TAOK3, TAP1, TAP2, TAPBP, TAPBPL, TBC1D10C, TBX21, TCF19, TCF7, TCIRG1, TESPA1, TFDP1, TGFB1, TGS1, THEMIS, TIGIT, TK1, TKT, TLN1, TMC6, TMC8, TMEM123, TMEM154, TMEM160, TMEM200A, TMEM238, TMEM243, TMIGD2, TMOD3, TMPO, TMSB4X, TNF, TNFAIP3, TNFAIP8, TNFRSF14, TNFRSF18, TNFRSF1B, TNFRSF9, TNFSF10, TNFSF12, TNFSF14, TOP2A, TOPBP1, TOX, TPI1, TPM3, TPST2, TPX2, TRABD, TRAF1, TRAF3IP3, TRAF5, TRAT1, TRIB3, TRIM21, TRIM22, TRIM59, TRIM8, TROAP, TRPV2, TSC22D4, TSEN54, TSPAN5, TTC39C, TTC7A, TTF2, TUBA1B, TUBA1C, TUBA4A, TWF2, TYMS, UBA52, UBALD2, UBASH3A, UBE2C, UBE2D3, UBE2L6, UBE2T, UBL4A, UCHL5, UCP2, UHRF1, UNC13D, UPP1, USP1, USP15, UXT, VAMP5, VAMP8, VASP, VAV1, VMA21, VRK1, VSIR, WAS, WDR76, WIPF1, XCL1, XCL2, YBX1, YWHAB, YWHAH, ZAP70, ZBTB24, ZC3HAV1, ZDHHC12, ZFP36, ZFP36L2, ZNF101, ZNF367, ZNF683, ZNF800, ZNFX1, ZWINT, ZYX

Column: 41467_2025_62523_MOESM11_ESM.xlsx-Fig_8c-f_Sup_Fig_11c-g-Unnamed_45
Genes (1559): A1BG, A2M, ABCA1, ABCC3, ABCC5, ABHD12, ABHD2, ABHD3, ABHD6, ABI1, ABI3, ABR, ABRACL, ABTB1, ACAP2, ACAT1, ACER3, ACOT2, ACOT9, ACP2, ACP5, ACSL1, ACSL4, ACSL5, ACTB, ACTR2, ACTR3, ADA, ADA2, ADAM28, ADAM8, ADAM9, ADAMDEC1, ADAP1, ADAP2, ADCK2, ADCY7, ADGRE2, ADGRE5, ADIPOR1, ADISSP, ADPGK, ADRB2, AFF1, AGPAT2, AGPS, AHNAK, AHR, AIF1, AK5, AKAP6, AKNA, AKR1A1, AKR1B1, ALAS1, ALDH16A1, ALDH1A1, ALDH3B1, ALOX5, ALOX5AP, AMD1, AMDHD2, AMPD3, ANKH, ANKRD44, ANPEP, ANXA1, ANXA11, ANXA4, ANXA5, AOAH, AP1B1, AP1S2, AP2A2, AP2S1, AP5Z1, APBB1IP, APH1B, APIP, APLP2, APOBEC3C, APOBR, APOC1, APOC2, APOE, APOL3, APOL6, APPL1, ARAP1, ARF1, ARF6, ARHGAP10, ARHGAP15, ARHGAP18, ARHGAP22, ARHGAP25, ARHGAP27, ARHGAP30, ARHGAP31, ARHGAP4, ARHGAP45, ARHGAP9, ARHGDIA, ARHGDIB, ARHGEF1, ARHGEF10L, ARHGEF6, ARID5A, ARL11, ARL4C, ARL6IP5, ARL8A, ARL8B, ARPC1B, ARPC2, ARPC3, ARPC4, ARPC5, ARPIN, ARRB1, ARRB2, ARSA, ASAH1, ASL, ASPH, ASRGL1, ATF5, ATG3, ATG4C, ATG7, ATL3, ATM, ATP13A3, ATP1B3, ATP5F1E, ATP6AP1, ATP6AP2, ATP6V0A1, ATP6V0B, ATP6V0C, ATP6V0D1, ATP6V0D2, ATP6V0E1, ATP6V1A, ATP6V1B2, ATP6V1C1, ATP6V1E1, ATP6V1F, ATP8B4, ATXN1, AUP1, AXL, B2M, B3GALT4, B3GNT2, B4GALT1, BACH1, BATF, BAX, BCAT1, BCKDK, BCL2A1, BCL3, BDH1, BEST1, BHLHE40, BHLHE41, BID, BIN2, BIRC3, BLNK, BLOC1S1, BLTP3A, BLVRA, BLVRB, BMP2K, BNIP2, BRI3, BRI3BP, BROX, BST1, BST2, BTK, C1QA, C1QB, C1QC, C1orf162, C1orf21, C1orf54, C2, C3, C3AR1, C5AR1, C6orf62, CA2, CAB39, CACNA2D4, CALHM2, CALHM6, CALM3, CAMK1, CAP1, CAPG, CAPZA1, CAPZA2, CAPZB, CARD16, CARD19, CARD6, CARD8, CARD9, CASP1, CASP4, CASP8, CASS4, CAST, CAT, CAVIN3, CBL, CBR3, CCDC152, CCDC170, CCDC28A, CCDC50, CCDC57, CCDC88A, CCL2, CCL3, CCL3L1, CCL4, CCL4L2, CCL5, CCR1, CCRL2, CCSAP, CD109, CD14, CD163, CD163L1, CD1A, CD1C, CD1E, CD28, CD300A, CD300C, CD302, CD33, CD36, CD37, CD4, CD40, CD44, CD48, CD52, CD53, CD58, CD59, CD63, CD68, CD72, CD74, CD81, CD82, CD84, CD86, CD93, CD99, CDC42, CDC42SE1, CDC42SE2, CDKN2C, CDV3, CEBPA, CEBPB, CFL1, CFLAR, CFP, CGAS, CHCHD10, CHCHD2, CHCHD7, CHMP4B, CHST11, CIAO2A, CIB1, CIITA, CIMAP1B, CISD3, CKLF, CLCN7, CLEC10A, CLEC2B, CLEC4A, CLEC7A, CLECL1, CLIC1, CLN3, CLN6, CLPB, CLTC, CMKLR1, CMTM3, CMTM6, CMTM7, CNDP2, CNPY3, CNRIP1, CNTRL, COLEC12, COLGALT1, COMMD8, COMMD9, COMT, COMTD1, COQ2, CORO1A, CORO1B, CORO1C, CORO7, COTL1, COX17, COX4I1, COX8A, COXFA4L3, CPEB4, CPED1, CPM, CPPED1, CPT1A, CPVL, CREBL2, CREG1, CRIP1, CRTAP, CRYBG1, CSF1R, CSF2RA, CSF2RB, CSF3R, CSGALNACT2, CSK, CST3, CST7, CSTA, CSTB, CTBS, CTSA, CTSB, CTSC, CTSD, CTSH, CTSK, CTSL, CTSS, CTSZ, CUL9, CXCL16, CXorf38, CYB561D2, CYB5R4, CYBA, CYBB, CYFIP1, CYP27A1, CYP2S1, CYRIA, CYRIB, CYSLTR1, CYSTM1, CYTH1, CYTH4, CYTIP, DAB2, DAPK1, DAPP1, DAZAP2, DBI, DBNDD2, DBNL, DCPH1, DCTPP1, DDIT3, DDX39A, DDX60L, DEF6, DEK, DELE1, DENND1B, DENND1C, DENND2D, DENND3, DENND4B, DERA, DGLUCY, DHRS3, DHRS4L2, DMXL2, DNAAF9, DNAJC13, DNAJC15, DNAJC3, DNASE1L1, DNASE1L3, DNM1, DNM2, DNMT1, DNPH1, DOCK10, DOCK11, DOCK2, DOCK4, DOCK5, DOCK8, DOK1, DOK2, DOK3, DPP4, DPP7, DPP9, DPYD, DPYSL2, DRAM1, DRAM2, DSE, DTX2, DUSP1, DUSP23, DUSP3, DUSP4, DUSP6, EAF2, EBI3, ECM1, EDEM1, EDEM2, EEF1B2, EEIG2, EEPD1, EFHD2, EFR3A, EHBP1L1, EHD4, EIF1, EIF4A1, EIF4EBP1, EIF4EBP3, ELF1, ELMO1, ELOVL1, EMB, EMILIN2, EMP3, ENG, ENO1, ENPP2, ENTPD1, EOGT, EPAS1, EPB41L2, EPB41L3, EPS15, EPS8, EPSTI1, ERAP1, ERAP2, ERO1A, ERP44, ESRRA, ETV5, EVA1B, EVI2A, EVI2B, F13A1, FABP5, FADS1, FAH, FAM107B, FAM110A, FAM20C, FAM50A, FAM91A1, FAR1, FBP1, FCER1G, FCGBP, FCGR1A, FCGR2A, FCGR2B, FCGR3A, FCGRT, FCHO2, FCHSD2, FECH, FERMT3, FES, FEZ1, FGD2, FGD3, FGFR1OP2, FGL2, FGR, FHOD1, FILIP1L, FKBP15, FKBP5, FLI1, FLII, FLVCR2, FMN1, FMNL1, FMNL3, FNBP1, FNDC3B, FNIP2, FOLR2, FOS, FOXN2, FPR1, FPR3, FRAT2, FRMD4B, FSCN1, FTH1, FTL, FUCA1, FUCA2, FUOM, FXYD5, FYB1, G0S2, GAB2, GAB3, GABARAP, GAL3ST4, GALC, GALE, GALK1, GALM, GALNT1, GAPDH, GAS2L3, GAS7, GASK1B, GATM, GBA1, GBGT1, GCA, GCLC, GCNT1, GDI2, GHITM, GIMAP1, GIMAP2, GIMAP4, GIMAP5, GIMAP7, GIMAP8, GIT2, GK, GLA, GLIPR1, GLMP, GLRX, GLS, GLUD1, GLUL, GM2A, GMFG, GMIP, GMPPB, GNA13, GNA15, GNAI2, GNB4, GNG10, GNG2, GNGT2, GNPDA1, GNPTAB, GNPTG, GNS, GPAT3, GPI, GPNMB, GPR137B, GPR183, GPR34, GPR65, GPR84, GPRIN3, GPSM3, GPX3, GPX4, GRAMD4, GRB2, GRK2, GRK3, GRN, GSAP, GSDME, GSN, GSTM1, GSTO1, GTF3A, GUSB, GYG1, GYPC, H2AJ, HACD4, HAGHL, HAUS4, HAVCR2, HCCS, HCK, HCLS1, HCST, HEATR3, HEATR5A, HERC1, HERC3, HEXA, HEXB, HHEX, HIGD2A, HK3, HLA-A, HLA-B, HLA-C, HLA-DMA, HLA-DMB, HLA-DOA, HLA-DPA1, HLA-DPB1, HLA-DQA2, HLA-DQB2, HLA-DRA, HLA-DRB1, HLA-DRB5, HLA-E, HLA-F, HLX, HM13, HMGA1, HMOX1, HNMT, HPCAL1, HPGDS, HPS1, HPS3, HPS5, HPSE, HRH2, HS3ST1, HSD17B11, HSD17B4, HSD3B7, HSPA1A, HTATIP2, HVCN1, IAH1, ICAM1, ID2, IDH1, IDS, IER3, IER5, IFFO1, IFI16, IFI27L2, IFI30, IFI35, IFI6, IFIH1, IFNAR1, IFNAR2, IFNGR1, IFNGR2, IGF2R, IGFLR1, IGSF6, IKBKG, IKZF1, IL10RA, IL10RB, IL16, IL17RA, IL18, IL18BP, IL1B, IL1RN, IL21R, IL2RG, IL4I1, IL4R, IL6R, IL7R, IMPA2, IMPDH1, INF2, INPP5D, IQGAP1, IRAG2, IRAK1, IRAK3, IRF1, IRF2, IRF5, IRF7, IRF8, IRF9, ISCU, ISG15, ITGA4, ITGA5, ITGAL, ITGAM, ITGAX, ITGB2, ITGB3, ITGB5, ITGB7, ITM2B, ITPR2, ITPRIPL2, ITSN2, JAK2, JAK3, JAML, JDP2, JOSD2, JUNB, KCNAB2, KCNK6, KCNMB1, KCNN4, KCNQ1, KCTD12, KDM2B, KIAA0040, KIAA0930, KIFC3, KLF6, KLHL6, KYNU, LACC1, LACTB, LAIR1, LAMP2, LAMTOR1, LAMTOR2, LAMTOR4, LAP3, LAPTM5, LASP1, LAT, LAT2, LCP1, LCP2, LDHA, LEPROTL1, LGALS1, LGALS2, LGALS3, LGALS8, LGALS9, LGMN, LHFPL2, LILRB1, LILRB2, LILRB4, LILRB5, LIMK1, LIMS1, LIPA, LMNA, LMO2, LPAR5, LPAR6, LPCAT2, LPIN2, LPL, LPXN, LRMDA, LRP1, LRRC25, LRRC8C, LRRFIP1, LRRK1, LSP1, LST1, LTB, LTBP2, LTBR, LTC4S, LXN, LY86, LY96, LYL1, LYN, LYSET, LYSMD2, LYVE1, LYZ, M6PR, MACF1, MAF, MAFB, MAFG, MAN1A1, MAN2A1, MAN2B1, MANBA, MAP1S, MAP2K1, MAP2K3, MAP3K1, MAP3K11, MAP3K3, MAP3K5, MAP3K8, MAP7D1, MAPK13, MAPKAPK3, MAPRE1, MARCHF1, MATK, MBD4, MBNL1, MBP, MCL1, MCM5, MCOLN1, MCOLN2, MCRIP2, MCTP1, MCUB, MDFIC, ME2, MEF2C, MEF2D, MELTF, MERTK, METRNL, MFSD1, MFSD12, MGAT1, MGAT4A, MGLL, MGST2, MICAL1, MICOS10, MILR1, MITF, MKNK1, MLKL, MLX, MMD, MMP12, MMP14, MMP19, MMP24OS, MMP9, MNDA, MNMIP1, MOB1A, MOB3A, MPC1, MPEG1, MPP1, MR1, MRC1, MS4A4A, MS4A6A, MS4A7, MSN, MSR1, MT-CO1, MT-CO2, MTDH, MTFP1, MTHFD2, MTLN, MTMR14, MTSS1, MVP, MX1, MYDGF, MYH9, MYL12A, MYO1F, MYO5A, MYO7A, MYO9B, MYOF, NAA10, NAAA, NABP1, NADK, NAGA, NAGK, NAGPA, NAIP, NANS, NCEH1, NCF1, NCF2, NCF4, NCKAP1L, NCOA4, NDST2, NDUFA1, NECAP2, NEK6, NEU1, NFATC1, NFATC2, NFIC, NFKB2, NFKBIA, NFKBIE, NFKBIZ, NIBAN1, NIBAN2, NIN, NINJ1, NLN, NMI, NMRK1, NOAZFP, NOP10, NPC1, NPC2, NPL, NQO2, NR1H3, NR4A2, NR4A3, NRIP3, NRP1, NRP2, NRROS, NTAN1, NUBP1, NUDT14, NUDT16, NUP62, NUS1, OAS1, OAS3, OAZ1, OGFR, OGFRL1, OLFML2B, ORAI1, ORMDL2, OSBPL11, OSM, OSTF1, OSTM1, OTOA, OTULIN, OTULINL, P2RX4, P2RY11, P2RY6, PABPC1, PABPC4, PACC1, PAK1, PAK2, PALD1, PAPSS2, PARM1, PARP10, PARP12, PARP14, PARVB, PARVG, PCED1B, PCK2, PCYT1A, PDE4A, PDE4DIP, PDXK, PEA15, PECAM1, PEPD, PFDN5, PFKL, PFN1, PGGT1B, PGK1, PGM2, PGPEP1, PHACTR1, PHACTR2, PHETA1, PHF11, PHF19, PHLDA2, PI4K2A, PICALM, PIK3AP1, PIK3CD, PIK3CG, PIK3R5, PIK3R6, PILRA, PIP4K2A, PITPNC1, PKIB, PKM, PKN1, PLA2G15, PLA2G4C, PLA2G7, PLAAT3, PLAU, PLAUR, PLBD1, PLBD2, PLCB2, PLCG2, PLD4, PLEC, PLEK, PLEKHA2, PLEKHB2, PLEKHM1, PLEKHM2, PLEKHO1, PLEKHO2, PLIN2, PLIN3, PLOD3, PLSCR1, PLXDC2, PLXNC1, PLXND1, PMP22, PNP, PNPLA6, PNPO, POLD4, POMP, POU2F2, PPARGC1B, PPIF, PPM1M, PPP1CA, PPP1R18, PPP1R9B, PPT1, PRCP, PRDM1, PRDX1, PREX1, PRKCA, PRKCB, PRKCD, PROCR, PRR13, PRXL2C, PSAP, PSEN2, PSMB10, PSMB8, PSMB9, PSMC4, PSME1, PSME2, PSTPIP1, PSTPIP2, PTAFR, PTBP3, PTER, PTGER4, PTGS1, PTK2B, PTP4A2, PTPN12, PTPN18, PTPN22, PTPN6, PTPN7, PTPRC, PTPRE, PTPRJ, PTPRN2, PTPRO, PXDC1, PYCARD, PYGL, QKI, RAB10, RAB20, RAB29, RAB31, RAB32, RAB35, RAB39A, RAB3IL1, RAB42, RAB4B, RAB5C, RAB5IF, RAB7A, RAB7B, RAB8B, RAC1, RAC2, RALB, RAP1A, RAP1GDS1, RAP2A, RAP2B, RAPGEF1, RAPH1, RARRES1, RASA3, RASA4, RASAL3, RASGRP3, RASSF1, RASSF2, RASSF4, RASSF5, RB1, RBM47, RBMS1, RBPJ, RCAN1, RCN3, RCSD1, REL, RENBP, RESF1, REX1BD, RFTN1, RGCC, RGL1, RGS1, RGS10, RGS19, RGS2, RHBDF2, RHOA, RHOF, RHOG, RHOQ, RILP, RILPL2, RIN2, RIN3, RINL, RIPK2, RIPOR1, RIT1, RNASE1, RNASE6, RNASEK, RNASET2, RNF114, RNF125, RNF13, RNF130, RNF135, RNF144B, RNF145, RNF149, RNF166, RNF181, RNF19B, RNF213, RNH1, RNPEP, RNPEPL1, RP2, RPL36AL, RPP25, RPS19BP1, RPS4Y1, RPS6KA1, RPS6KA4, RRP7A, RSU1, RTCA, RUNX3, RXRA, S100A10, S100A11, S100A4, S100A6, S100A9, S100B, SAMD9L, SAMHD1, SAMSN1, SASH3, SAT1, SBNO2, SCAMP2, SCARB1, SCARF1, SCIMP, SCNM1, SCPEP1, SDCBP, SDCCAG8, SDF2L1, SDHB, SDHD, SDS, SDSL, SECTM1, SELENOP, SELENOT, SELPLG, SEMA4A, SERF2, SERP1, SERPINA1, SERPINB1, SERPINB6, SERPINB9, SETDB2, SFMBT2, SFT2D1, SFXN3, SGK1, SGK3, SGPL1, SGPP1, SGSH, SGTB, SH2B3, SH3BGRL, SH3BGRL3, SH3BP1, SH3BP2, SH3TC1, SHKBP1, SHTN1, SIGLEC10, SIGLEC11, SIGLEC15, SIGLEC9, SIPA1, SIRPA, SIRPB1, SIRT2, SIRT7, SKAP2, SLA, SLAMF8, SLC11A1, SLC11A2, SLC12A5, SLC12A9, SLC15A3, SLC15A4, SLC16A10, SLC16A3, SLC16A7, SLC17A5, SLC1A3, SLC1A4, SLC1A5, SLC23A2, SLC25A19, SLC25A24, SLC25A40, SLC25A5, SLC29A1, SLC29A3, SLC2A3, SLC31A1, SLC31A2, SLC35F6, SLC37A2, SLC38A6, SLC38A7, SLC39A1, SLC39A4, SLC39A8, SLC3A2, SLC40A1, SLC43A2, SLC43A3, SLC46A3, SLC49A3, SLC4A7, SLC66A3, SLC67A1, SLC6A6, SLC7A6, SLC7A7, SLC7A8, SLC8A1, SLC8B1, SLC9A7, SLC9A9, SLCO2B1, SLFN11, SLFN12, SMAP2, SMCO4, SMIM29, SMIM30, SNAP23, SNAP29, SNX1, SNX10, SNX18, SNX2, SNX20, SNX24, SNX3, SNX5, SNX6, SNX8, SOAT1, SOD2, SP100, SP110, SPECC1, SPG21, SPHK1, SPI1, SPN, SPNS1, SPP1, SPPL2A, SPR, SPRED1, SQOR, SQSTM1, SRGN, SSR1, SSR3, ST14, ST3GAL1, ST3GAL5, ST3GAL6, ST6GAL1, ST6GALNAC4, ST8SIA4, STAB1, STAC3, STARD3, STAT5A, STING1, STK10, STK17B, STK32C, STK4, STOM, STX11, STX12, STX4, STX7, STXBP2, SUCNR1, SUMO3, SUSD3, SWAP70, SYK, SYNE3, SYNGR2, TACC1, TAGAP, TAGLN2, TALDO1, TANGO2, TAOK3, TAP1, TAP2, TAPBP, TBC1D1, TBC1D12, TBC1D22A, TBC1D4, TBC1D9, TBC1D9B, TBXAS1, TCIRG1, TEC, TENT2, TENT5A, TEP1, TFCP2L1, TFE3, TFEB, TFEC, TFPT, TGFB1, TGFBI, TGFBR1, TGFBR2, TGOLN2, THBD, THEMIS2, TICAM1, TICAM2, TIGAR, TIMP2, TIPE2, TK2, TKT, TLN1, TLR1, TLR2, TLR4, TLR5, TM2D2, TM6SF1, TM9SF2, TMBIM1, TMBIM4, TMBIM6, TMC6, TMC8, TMED5, TMEM106A, TMEM123, TMEM127, TMEM167B, TMEM176A, TMEM176B, TMEM219, TMEM243, TMEM255B, TMEM273, TMEM35B, TMEM51, TMEM70, TMEM86A, TMEM9B, TMIGD3, TMSB10, TMSB4X, TMT1A, TMX1, TNFAIP2, TNFAIP3, TNFAIP8, TNFRSF11A, TNFRSF14, TNFRSF1A, TNFRSF1B, TNFRSF9, TNFSF12, TNFSF13, TNFSF13B, TNFSF15, TNIP1, TNIP2, TNNI2, TNS3, TOR3A, TOR4A, TPCN1, TPD52L2, TPI1, TPM3, TPM4, TPMT, TPP1, TPST2, TRABD, TRADD, TRAF3, TRAM1, TREM2, TRIM14, TRIM22, TRIM25, TRIM38, TRIM4, TRIM47, TRPM2, TRPV2, TSPAN15, TSPAN33, TSPAN4, TSPO, TTC7A, TTYH3, TUBA1B, TUBA1C, TWF2, TXNIP, TXNRD1, TXNRD2, TYMP, TYROBP, UAP1L1, UBA52, UBALD2, UBE2F, UBE2L6, UBTD1, UCP2, UGCG, UHMK1, UNC13D, UNC93B1, UPP1, UQCC5, USF2, USP12, USP15, USP36, UTP18, UTS2, VAMP3, VAMP8, VASH1, VASP, VAV1, VEGFB, VIM, VMA21, VMO1, VOPP1, VPS13C, VPS29, VSIG4, VSIR, WAS, WASF2, WASHC4, WBP2, WDFY2, WDFY4, WDR11, WDR81, WDR91, WIPF1, WSB2, WWP1, XPO6, YBX1, YIF1B, YWHAB, YWHAH, ZC3HAV1, ZDHHC2, ZEB2, ZFP36, ZNF106, ZNF267, ZNF296, ZNF385A, ZNF524, ZNF710, ZNFX1, ZNRF2, ZYX

Column: 41467_2025_62523_MOESM11_ESM.xlsx-Fig_8c-f_Sup_Fig_11c-g-Unnamed_48
Genes (640): AASDHPPT, ABAT, ABLIM3, ACOT7, ACTB, ACTL6B, ADCY1, ADD2, ADGRB3, ADGRG1, AFF2, AGO4, AKAP6, AKR1C1, AMER2, AMPH, ANK2, ANK3, ANKRD12, ANKRD13B, AP1S1, AP1S2, AP3B2, APBB1, APC2, APLP1, ARF3, ARG2, ARHGAP33, ARHGDIG, ARHGEF9, ARK2C, ARL10, ARNT2, ARPP21, ARX, ASPHD1, ASTN1, ATAT1, ATCAY, ATL1, ATP1A3, ATP1B2, ATP6V0A1, ATP6V0C, ATP6V1G2, ATRX, B4GALNT4, BASP1, BEX1, BEX2, BEX4, BLACAT1, BLCAP, BMERB1, BRSK2, BSCL2, BSN, BTBD8, BTF3L4, C12orf57, C1QTNF4, C2CD2L, CABP7, CACNB1, CACNG4, CADM2, CADM3, CADM4, CADPS, CALM3, CAMK2B, CAMK2N1, CAMK2N2, CAMK4, CAMKV, CASK, CASTOR2, CBX1, CCDC112, CCDC136, CCDC167, CCDC177, CCDC184, CCDC88A, CCNI, CCSER1, CD200, CD24, CDC42, CDC42EP3, CDK17, CDK5R1, CDK5R2, CDKL2, CDKN2D, CELF3, CELF4, CELF5, CELF6, CELSR3, CEND1, CENPV, CEP15, CEP170, CFL1, CHCHD6, CHD5, CHGA, CHGB, CHN1, CHN2, CHST1, CKB, CLASP2, CLIP3, CLSTN2, CNIH2, CNKSR2, CNTN1, CNTN2, CNTNAP2, COCH, CORO2B, COX6A1, COX7A2, CPE, CPT1C, CRIP2, CRMP1, CSDC2, CSMD2, CSNK1E, CSRNP3, CTNNA2, CTTNBP2, CTXN1, CXADR, CYRIA, DAAM1, DACH2, DBN1, DCC, DCLK1, DCLK2, DCX, DDAH2, DGKI, DIRAS1, DIRAS2, DISP2, DLG4, DLGAP4, DLL3, DLX2, DLX5, DMTN, DNAJA1, DNAJB5, DNER, DNM1, DNM3, DOCK4, DOK4, DPF1, DPP6, DPYSL2, DPYSL3, DPYSL4, DPYSL5, DRAXIN, DTD1, DTX1, DTX3, DUSP26, DUSP4, DUSP8, DYNLL2, ECEL1, EEF1A2, EFNA3, EHD3, EIF1B, EIF4G2, ELAPOR2, ELAVL2, ELAVL3, ELAVL4, ELMO1, ELOVL4, EML6, EMX2, ENC1, ENHO, ENO2, EOMES, EPHA3, EPHA5, EPHB1, ERC2, EVL, FABP7, FAM131B, FAM13C, FAM171A2, FAT3, FAXC, FBXL16, FCHO1, FEZ1, FGF13, FHL1, FHOD3, FIBP, FJX1, FMN2, FN3K, FNBP1L, FNDC4, FOXP2, FRRS1L, FRS3, FSCN1, FSD1, FSD1L, FST, FSTL5, FUT9, FXYD6, FXYD7, FYN, FZD3, GABARAPL2, GABBR1, GABBR2, GABRA2, GABRA5, GABRB3, GAD1, GAD2, GAP43, GDAP1, GDAP1L1, GDI1, GDPD1, GET1, GNAL, GNAO1, GNAS, GNAZ, GNB1, GNG2, GNG3, GPC2, GPM6A, GPM6B, GPR137C, GPR27, GPRIN1, GPSM1, GRB2, GRIA1, GRIA2, GRIA3, GRIA4, GSTA4, GUCY1A2, H1-10, HCN3, HDAC2, HDGFL3, HECW1, HMGCLL1, HPCAL1, HS3ST4, HSD11B1L, HSDL1, HSP90AA1, HSPA13, IDS, IGFBPL1, IGLON5, INA, ISLR2, JAKMIP2, JPH3, JPH4, JPT1, KCNIP1, KCNJ6, KCNMA1, KCNQ2, KCNQ3, KCTD16, KIAA0408, KIAA0930, KIAA1549L, KIDINS220, KIF1A, KIF1B, KIF21A, KIF21B, KIF26A, KIF3A, KIF3C, KIF5A, KIF5C, KIFAP3, KIFC2, KLC1, KLHL7, KMT2A, L1CAM, LBH, LCOR, LEMD1, LHX2, LHX9, LIN7B, LINGO1, LMO3, LMTK3, LRCH2, LRP1B, LRP8, LRRC49, LRRC4B, LRRC7, LRRTM4, LUZP2, LY6H, MANEAL, MAP1B, MAP1LC3A, MAP2, MAP4K4, MAP6, MAPK8IP1, MAPK8IP2, MAPRE3, MAPT, MARCHF4, MARCKSL1, MBOAT2, MEGF9, MEIS3, MLLT11, MLLT3, MMD, MPP3, MPPED2, MSANTD4, MSI1, MTCL3, MTMR7, MTSS1, MYCBP2, MYEF2, MYO5A, MYT1L, NACAD, NALF1, NANOS3, NAP1L2, NAP1L3, NAV1, NCAM1, NCAN, NDN, NDRG4, NDUFB11, NEDD4L, NELL2, NEXMIF, NFASC, NGRN, NICOL1, NKAIN1, NKAIN3, NLGN3, NLGN4X, NMNAT2, NOL4, NOVA1, NOVA2, NPDC1, NREP, NRG1, NRN1, NRXN1, NRXN2, NRXN3, NSG1, NSG2, NTM, NUDT10, NXPH4, NYAP1, OLFM1, OLFM2, OPCML, OSBP2, PAFAH1B3, PAK2, PAK3, PAK5, PARP6, PAX6, PCDH10, PCDH11X, PCDH8, PCDHB14, PCDHGB6, PCMT1, PCSK1N, PCSK2, PCYT1B, PDE4B, PDE4DIP, PDYN, PEA15, PFDN2, PGM2L1, PGRMC1, PHF21B, PHYHIPL, PIANP, PIK3R3, PIP4P2, PJA1, PKIA, PLCL2, PLEKHO1, PLPPR1, PLPPR2, PLPPR3, PLPPR4, PLXNC1, PNMA1, PNMA2, PODXL2, POU3F3, PPFIA2, PPM1E, PPM1K, PPP1R14B, PPP1R1A, PPP2R2B, PPP2R5B, PRDM8, PRKACB, PRKAR2B, PRR36, PRRT1, PSD, PTMS, PTPN5, PTPRN2, PTPRO, PTPRS, PTPRZ1, RAB11B, RAB33A, RAB3A, RAB3C, RAB6A, RAB6B, RAC3, RADX, RALYL, RAP1GAP, RBFOX1, RBFOX3, REEP1, REEP2, RELL2, RELN, RGS2, RIMS4, RNF175, RNF5, RPAIN, RPS6KL1, RTN1, RTN2, RTN3, RTN4, RUFY3, RUNDC3A, RUNX1T1, RUSC2, SAMD3, SARAF, SATL1, SBK1, SCAMP5, SCG2, SCG3, SCG5, SCHIP1, SCN3A, SCN3B, SDC3, SEC11C, SEMA5B, SEMA6C, SEMA6D, SEPTIN3, SEPTIN5, SERINC1, SERP2, SET, SEZ6, SEZ6L, SEZ6L2, SGIP1, SH2B2, SH2D3C, SHC3, SHC4, SHTN1, SLC10A4, SLC17A6, SLC1A2, SLC22A17, SLC32A1, SLC35F1, SLC4A8, SLC6A1, SLC9A6, SMARCA4, SMARCAD1, SMPD3, SNAP25, SNAP91, SNN, SNPH, SNRPN, SOX11, SOX4, SOX5, SP9, SPRED3, SPTAN1, SRRM3, SRRM4, ST8SIA1, ST8SIA2, STMN1, STMN2, STMN3, STMN4, STX1B, STX7, STXBP1, SULT4A1, SV2A, SV2C, SVBP, SVOP, SYN3, SYNGAP1, SYNGR3, SYP, SYT1, SYT11, SYT13, SYT14, SYT16, SYT4, SYT5, SYT6, TAGLN3, TBCB, TBR1, TCEAL2, TCEAL5, TERF2IP, THRA, THSD7A, TLCD3B, TMEFF1, TMEFF2, TMEM132A, TMEM145, TMEM151B, TMEM169, TMEM178B, TMEM35A, TMEM59L, TMOD2, TMSB10, TMSB15A, TMSB15B, TMSB4X, TRIB2, TRIM2, TRIM36, TRIM9, TRMT9B, TRPC4, TSPAN5, TSPAN7, TSPYL4, TTC3, TTC9B, TTYH1, TUBA1A, TUBB2A, TUBB2B, TUBB3, TUBB4A, UBE2L6, UCHL1, UNC13A, USP11, VAMP2, VAT1L, VGF, WDR47, WDR86, WIPF3, WNT7A, WSB2, XKR4, XKR7, XPR1, YBX1, YWHAB, YWHAE, YWHAG, YWHAH, YWHAQ, YWHAZ, ZC2HC1A, ZCCHC12, ZFR2, ZIC1, ZNF428, ZNF804A
